Gene lists read by software from the paper's tables and supplementary files (Rummagene). Names were converted to human gene symbols, whatever the organism studied; row order is not kept.

Genes (67): ANKRD26, UBE2K, TUBB, MAPRE3, CSNK1D, NEDD9, TUBA1B, PRKACA, PLK4, BNIP3, ARL13B, LDLRAP1, UNC119, KIF2A, ACTR1A, TUBG1, GMNN, CDKN1A, SH3GLB1, PRKAR2A, VAMP3, PLK2, NEK8, NEK2, PRKAR2B, USP37, SFI1, MAPRE1, HSP90AA1, MORF4L1, CDK4, S100P, RYBP, PSMC1, CDK5, TUBE1, KATNA1, KLF3, PLK1, CDK1, SUMO1, ARL2, SPC25, PAFAH1B1, TPX2, CSNK1E, DYNC1I2, CDT1, DCTN1, S100A1, TUBGCP4, STX4, BTG1, CETN3, NUF2, LSM2, CCND2, SPAST, YWHAE, CDK6, NME7, PCNA, TUBA1A, ARL6, TUBB4B, YWHAG, HDAC6
Column: MSB-12-863-s005.xlsx-Table_EV3-Unnamed_1
Caption: the MCC‐optimal interaction score threshold have significantly more interfacial residue–residue contacts (Fig 5F and **Table EV3**)  Table EV3  Click here for additional data file

Genes (68): DCTN1, SPC25, DYNLL1, PCNA, IKZF1, CDKN2D, RP2, TUBB, ARL6, YWHAG, LSM3, S100A1, ACTR1A, PAFAH1B1, TUBG1, PRKAR2B, ARL2BP, PRKAR2A, SH3GLB2, CSNK1D, SPAST, CNOT7, NEK2, MORF4L1, CETN3, BNIP3L, CETN2, PLK2, DYNC1I2, ANKRD26, NEK8, UNC119, PSMC2, TUBA1B, PLK1, RING1, SFI1, TUBGCP4, GMNN, KIF2A, NUF2, MAPRE1, KATNA1, CSNK1E, CCND3, YWHAE, CDK5, TUBB4B, USP37, HSP90AA1, CDK1, HDAC6, NEDD9, PRKACA, DYNC1H1, NME7, CDK4, S100B, VAMP2, AP2B1, UBE2I, ARL13B, TUBE1, TPX2, TUBA1A, MAPRE3, SPC24, STX4
Column: MSB-12-863-s005.xlsx-Table_EV3-Unnamed_4
Caption: the MCC‐optimal interaction score threshold have significantly more interfacial residue–residue contacts (Fig 5F and **Table EV3**)  Table EV3  Click here for additional data file

Paper: PMC4848762 (part 4 of 4)
